Paper: PMC7310561
Source: Rummagene, which extracts columns of genes from supplementary tables. Genes are given as human symbols even where the study used another organism, and not in the table's order.

Column: 12885_2020_7078_MOESM5_ESM.xlsx-Sheet1-Ctrl_to_PRAD_gene
Caption: in ChAMP [31, 32] with a delta beta threshold of +/− 10% (Supplementary File **S1**)  Additional file 5
Genes (85): CHST1 ITSN1 HSBP1L1 CLEC2D TMEM72 DNAL1 ZNF577 TOGARAM2 THBS4 LIN28A KIAA1549 DRICH1 PTK2 LILRA3 ASTN2 SLC25A21 ARSG CHAT UBASH3A SLC17A9 HLA-C RUFY4 MUC17 FGFR2 HS6ST3 ATG7 RNF215 DCDC1 PRR32 SLC16A9 CFAP74 MATN4 MUC4 UPF3A GCSAML CERK FBLL1 PCDHA6 FRMD4A TESPA1 SHLD1 RESP18 ASCL4 MACF1 NCK2 HLA-DMB SCML4 ZC2HC1A PATJ UVSSA PDE9A BCL11B AOX1 MKRN3 SLC25A48 OR4A15 CRISP2 RPL17 OR2J3 LIN54 MTLN MBP ARNT2 SH2D1A KIAA0319 HLA-A RHOJ GDF7 RCOR2 ARID1B KYNU CTBP1 NFATC2 ZDHHC7 FRMPD4 PIWIL1 ZNF283 MSL3 TDRD10 CSGALNACT1 SLC12A5 TRIM23 DLG1 DCDC2C KIF26B

Column: 12885_2020_7078_MOESM4_ESM.xlsx-Table_3-Nearby_Gene
Caption: ChAMP pipeline. We found 10 DMRs between the PCa patients and controls (Supplementary Table **3**)  Additional file 4: Supplementary Table 3. Differentially methylated regions (DMRs) between the PCa T cell DNA and healthy control T cell DNA. The data was obtained using DMR function in the ChAMP pipeline and input into the IGV browser to identify nearby genes and location of each DMR manually. Reference genome H19 was used for alignment. TSS, Transcription start site
Genes (6): ZNF154 THRB LTA ZFP57 NKX6-2 MCCC1
